Paper: PMC7032957
Source: Rummagene, which extracts columns of genes from supplementary tables. Genes are given as human symbols even where the study used another organism, and not in the table's order.

Column: v1.xml-Table_1-Gene; v2.xml-Table_1-Gene
Genes (20): HES7, ITGA2B, BMP1, HBB, INS, HBD, NAA10, TP53, NAT1, IGF1, PEX6, SLC6A4, ARSA, FOXP3, IL2RG, F9, HBA2, GLA, ABCG2, PTGFR
